Source: Rummagene, which extracts columns of genes from supplementary tables. Genes are given as human symbols even where the study used another organism, and not in the table's order.

Genes (382): ACIN1, ACP4, ADAM17, ADAMTSL2, ADIPOQ, ADNP2, ADTRP, AGK, AGO4, AIRE, ALS2, AMDHD2, ANGPT1, ANK2, ANXA1, ANXA2, APOA2, ARF1, ARG2, ARL2, ARNT2, ARRB2, ASH1L, ASRGL1, ASZ1, ATL3, ATM, ATP1A2, ATP6V0A4, ATP7A, ATP9B, ATR, BAAT, BAG5, BAX, BICD2, BIN1, BPNT2, BTG2, BTK, BTNL2, BUD13, C1QL4, C3, CACNG7, CAMK2G, CAV1, CAV3, CCDC40, CCL2, CCL21, CCRL2, CCT3, CD180, CD34, CD38, CD47, CD80, CDH23, CDK1, CELF5, CFH, CHFR, CHMP2A, CLIP3, CNOT1, COL20A1, CRIPTO3, CUX2, CYFIP2, DNAJC13, DPP7, DPY30, DUOXA1, E2F5, EDN3, EIF4E, EIF5A, ELP6, ENDOG, EP300, EPHA8, ERBB4, ERCC6, ERH, ESPN, ETS2, ETV4, EVL, EVPLL, FABP4, FANCC, FANCD2, FBXW8, FCER1G, FDXACB1, FGF2, FGF8, FGFR1, FGFR2, FGG, FGR, FIGLA, FKBP4, FKBPL, FLCN, FLNA, FNTA, FOXA3, FOXE1, FURIN, FXYD1, FZD5, GABRR3, GAL, GATA3, GCKR, GCNT4, GEM, GHSR, GLRB, GNA15, GPLD1, GPR32, GPS2, GRAMD1B, GREM1, GRIK5, GSTK1, GSTT1, GUCY1A2, GUCY2C, H3C11, HACD2, HDAC4, HERPUD1, HFE, HGF, HHEX, HIP1R, HIPK1, HLA-DPB1, HLA-DQA2, HNF4A, HNRNPA2B1, HNRNPL, HOXD1, HOXD13, HP, HSD17B11, HSD3B2, HSPA1A, HTR2B, ID1, ID2, IFNA2, IFNA8, IFT122, IFT20, IGF1, IGF2R, IGFBP4, IHH, IL33R, IQGAP1, IRS2, ITGB1BP1, ITGB5, ITM2C, ITSN2, JMJD6, KAZALD1, KCNF1, KCNH1, KCNJ11, KCNRG, KCTD2, KDR, KIRREL3, KIZ, KRAS, KRT17, KRT75, KRTAP9-1, LAMTOR1, LCP1, MAP2K1, MAP2K2, MARF1, MBD2, MBD3L2B, MCM3, MDFIC, MDM2, MEF2A, MEF2C, MELTF, METRNL, METTL16, MIF, MMD2, MS4A1, MSH2, MSX1, MVK, MYB, MYF6, MYLK2, MYOC, MYOM1, MYOZ1, NADK, NAV3, NCAPD3, NCK1, NEB, NEURL1, NEUROD1, NEXMIF, NODAL, NOX5, NPPB, NPPC, NRIP1, NSG1, NTRK2, NTSR1, NUGGC, OR10J4, OR11H4, OR11L1, OR2T35, OR4C12, OR52E5, P2RX4, P2RX6, PCBP2, PCDH12, PCDHGA4, PCK1, PDP1, PDXP, PECR, PFKM, PHF20, PHF24, PHKG1, PIM1, PINK1, PINX1, PKP2, PLCB1, POLD4, PON3, POPDC3, PPP1CA, PPP2CA, PPP2R5A, PPP2R5B, PPP3CB, PRDM1, PRDX2, PRKAB1, PRKAR2B, PRKCD, PRKD2, PRKDC, PRLH, PROK2, PROM1, PRPF19, PRPF39, PSMA7, PTCH1, PTEN, PTGR3, PTGS2, PTK2, PTK7, PTPRC, PTPRM, PTPRN, PTPRO, PTPRS, RAB11FIP4, RAB44, RARA, RASAL1, RCHY1, RET, RHEB, RHOJ, RIMS1, ROCK1, RPF2, RPL18A, RPL38, RPS6, RRAGC, RSPO1, RUBCN, RYR2, SAMSN1, SCARB1, SCN3A, SCN5A, SGK1, SGK3, SHANK1, SIRT1, SLC19A1, SLC1A3, SLC1A7, SLC27A1, SLC29A4, SLC9D1, SLCO1C1, SMAD1, SMARCD3, SNCA, SOX18, SPI1, SPINK2, SPN, SPOUT1, SPSB3, SPTBN4, SRSF4, SSBP3, STAC2, STAM, STAT5B, STAT6, STK26, STMND1, SYNDIG1, SYP, SYT11, SYT5, TARBP2, TBC1D28, TBX18, TERF1, TESC, TGFB1, TGFB2, THADA, THOC1, TIMELESS, TIMM10, TLR3, TMEM119, TMEM131L, TMF1, TNF, TNFSF11, TOR1A, TP73, TRIM39, TRIP13, TRPC7, TSPO, TTN, UBE2N, UBQLN3, USP13, USP21, VAPA, VEGFC, VEGFD, VENTX, WDR11, WDR91, WNT11, WNT2, WNT4, WNT7A, XK, ZBTB20, ZC3H12D, ZNF365, ZNF385A
Column: bt-30-1-98-supple2.xlsx-GO_BP-Unnamed_345

Genes (378): ABCD2, ABLIM1, ACAA1, ACHE, ACSS2, ACVRL1, ADAP2, ADGRL3, AK2, AKT2, ALDH1A2, ALDH3A1, ALKAL2, ANGPT2, ANKZF1, APOB, APOE, ARF1, ARHGEF10, ARHGEF12, ATG12, ATM, ATP1B1, ATP2B4, ATP5MGL, ATP6V0D1, AURKAIP1, BARD1, BAX, BCL2, BCL9L, BCR, BMP6, BNC1, BRAF, BRINP3, BTK, C1QBP, C1QTNF12, CARD10, CARTPT, CBFA2T2, CC2D2A, CCL22, CCL3, CCN1, CD177, CD209, CD27, CD28, CENPX, CEP57, CEP72, CHMP1B, CHMP4A, CHMP5, CKLF, CLASP1, CLIC4, CNOT8, CUL4B, CYP4A22, CYTH3, DHRS7C, DIPK2A, DIXDC1, DYRK1B, E2F6, ECE1, EDNRB, EIF2D, EIF5A, ENO1, ENTPD1, EPB41L4B, EPHB2, EREG, ERN1, ERRFI1, ETV1, ETV5, FABP3, FBXO22, FBXW7, FBXW8, FCGR2B, FES, FGF2, FGF9, FGFR3, FGR, FHL1, FIGNL2, FIS1, FKBP1B, FLT3LG, FMR1, FOXG1, FOXJ1, FOXS1, FTO, FXN, FZD9, GAL, GALNT1, GAP43, GBX1, GDF5, GDNF, GGH, GLRA1, GNAI1, GNRH1, GOLGA2, GOLGA6B, GPR149, GPR158, GPR65, GPX1, GSTT2, GUCY2F, GZMB, H3C8, HAVCR2, HDAC4, HECW2, HERC5, HGF, HIF1A, HINT2, HLA-DQA1, HLA-DQB1, HNF4G, HNRNPD, HOOK1, HOXD3, HPCA, HPN, HPX, HRAS, HSD17B10, HSD17B14, HSD3B7, HSPA1B, HSPA5, HTR5A, HYAL4, ID1, ID3, IDH2, IFI27, IFNA10, IFNA4, IFT57, IL1B, IL27RA, INSYN2A, INTS3, IRAG2, IRF2BP1, ITGB7, KALRN, KCNG1, KCNH2, KCNJ12, KDM2B, KDM5D, KDR, KIT, KLF4, KLF9, KRAS, KRT1, KRTAP2-3, KRTAP5-1, LAG3, LAMA2, LAT, LDLR, LDLRAD4, LEP, LIMK1, LMOD3, LPAR2, LPCAT2, LRP6, LRTM1, LYN, MAP2K3, MAP3K20, MAP3K5, MAVS, MCM4, MECP2, MEF2C, MEIS2, MFN2, MGMT, MLC1, MLH3, MLST8, MLYCD, MPL, MSH3, MT3, MTA2, MTCL1, MTERF3, MUL1, MYF5, MYO5A, MYOM2, NANOS1, NBDY, NCF1, NCK1, NCK2, NCOR2, NETO2, NEU1, NEUROG1, NFATC2, NLE1, NLRP1, NPPC, NPR2, NR2F2, NRBP2, NRG1, NTRK3, OR11L1, OR2L8, OR4A47, OR56A3, ORMDL2, OSMR, P2RX5, PAK3, PBK, PCK2, PDCD4, PDE1B, PDGFA, PDXDC1, PGM2, PHF21A, PHF5A, PHKG2, PID1, PIK3C3, PLCB3, PLPP1, PLXNA3, PLXNB2, PPAT, PPP1CB, PPP1R14B, PPP2R1A, PPP2R5D, PRKCD, PRKN, PSEN1, PSMA1, PSMB1, PTGDS, PTH, PTK2B, PTPN1, PTPRN2, PTPRO, PXN, QNG1, RAB22A, RAB37, RAB5A, RAB7A, RAP1A, RARG, RB1, RBMX, RBMXL3, RCC2, RDX, REEP4, RHO, RHOA, RIC8A, RIPK2, RIPK4, ROBO1, RPA2, RPL19, RPS3, RPS7, RUNX1, RWDD3, RYBP, SART3, SCARB2, SCN4A, SCN7A, SCT, SEC62, SELENOS, SEMA4C, SEMA5A, SERPINB12, SERPINC1, SFRP1, SH2D4A, SH3GL2, SHTN1, SIRT1, SLC13A5, SLC25A1, SLC25A47, SLC2A1, SLC35H1, SLC37A1, SLC38A4, SLC39A8, SMAD2, SMOC2, SMR3A, SOX4, SPACA5, SPAST, SPINT1, SPTBN1, SRCIN1, SRSF5, SS18L1, STAB1, STT3B, STXBP3, SYT1, TAC1, TEX15, TG, TGFB1, TGFB2, THADA, TIAM1, TIMM9, TM9SF4, TMF1, TNFAIP1, TNFRSF1A, TNFSF11, TNFSF14, TNKS, TOMM7, TOX, TPR, TRIM41, TTC21A, TTPA, TUB, TUBG1, UBE2A, UBE2V1, UBR4, USP8, VHL, VPS11, VPS35, VPS41, WDPCP, WDR19, WNT3A, WNT5A, XPO1, XRN1, YY1, ZFP36L2, ZFYVE16, ZNF335, ZP1
Column: bt-30-1-98-supple2.xlsx-GO_BP-Unnamed_346

Genes (378): ABCD2, ABHD17B, ACSL1, ACTN2, ADIPOR1, AK4, AKR1C3, AKT1, ANKRD13D, ANXA1, ANXA6, APC, APEH, APOA4, APOBR, APP, ARG1, ARHGAP39, ARHGEF18, ARID1A, ARL2, ARL3, ASCL1, ATF3, ATP1B2, ATP2B4, ATXN3, AXIN2, B4GALT1, BARHL2, BBS4, BCL2, BECN1, BRAF, BRCA1, BRSK2, BSG, CARD8, CASP2, CCDC66, CCL23, CCL3, CCL3L1, CD320, CD3E, CD4, CD40, CD59, CD6, CD63, CEP162, CHORDC1, CHRDL1, CLIC6, COPB2, COPG1, CPPED1, CUBN, CUL4A, CYB561D1, DDAH2, DDI2, DEFB114, DNASE2B, DNLZ, E4F1, ECM1, EEF1AKMT3, EFNA1, EFNA5, EGLN1, EIF2B5, ELMO1, ELMOD2, ELP3, EMP2, ENO1, ENTPD2, EPO, ERN1, ESR1, ETV2, ETV6, FABP5, FASTKD3, FBLN1, FBXO10, FGA, FGF10, FGF9, FGFR2, FKBP1A, FLRT3, FOXP1, FRMD7, GATA4, GBX2, GEMIN2, GJA1, GLI1, GNAI2, GNG2, GOLGA3, GPATCH1, GPER1, GPR33, GPRC5B, GPX1, GRB2, GRID2IP, GRIP1, GSTZ1, GUCA1A, GUK1, H3C12, HAGH, HAP1, HDDC2, HEG1, HEYL, HFE, HIGD1A, HK2, HLA-DQA2, HLA-DQB2, HNMT, HNRNPU, HOXD4, HRG, HSP90AA1, HSP90B1, HSPA2, ICOSLG, ID2, ID4, IDE, IFNA13, IFNA5, IFNG, IL2, INPP5J, IPO5, ITPKB, KCNH1, KCNJ1, KCNJ13, KDM1A, KIF14, KMT2B, KRT1, KRTAP5-3, LALBA, LAMA1, LATS1, LBP, LEMD2, LEP, LEPR, LGALS13, LMO3, LNPK, LOXL3, LRP1, LRP5, LRRC7, LRRTM2, MAGEL2, MAGI2, MAP1LC3B2, MAP2K5, MAP3K1, MAVS, MCM5, MED11, MEFV, MEIKIN, MEN1, MESP1, MET, METTL16, METTL18, MIA3, MMP8, MRPS16, MRS2, MSH4, MT-CO1, MT3, MUC13, MYCBP2, MYH9, NAIF1, NANOS3, NCSTN, NEB, NEDD4L, NETO1, NEURL1, NEUROG3, NF1, NFE2L1, NFKB1, NLRP1, NLRX1, NOS3, NOTCH1, NPR1, NRG1, NSUN3, NT5C3A, NTN4, NUP210, OC90, OMG, OR2AK2, OR2L8, OR4C45, OR51V1, OR56A5, P2RX7, P2RY12, PARVA, PCBP2, PCIF1, PDE3A, PDGFB, PDS5B, PEAR1, PFKFB1, PHIP, PHOX2B, PIDD1, PIGG, PIGX, PIK3CA, PIK3R4, PIK3R5, PKN1, PLA2G1B, PLCB1, PLCE1, PODXL, POFUT3, POMZP3, POTEF, PPARA, PPM1F, PPP1CC, PPP1R9A, PPP2CA, PRKCE, PRKCZ, PRKDC, PROC, PRPF19, PSMA2, PSMB2, PSMF1, PTGS2, PTH, PTN, PTPN11, PTPN2, PTPN6, PTPRS, RAB1A, RAB40AL, RAC1, RAD1, RAP2A, RCSD1, REG1A, RGS5, RNF113B, RNF144A, RNF220, ROBO1, RP1, RPL21, RPS3, RPS4X, RPS8, RTF1, RUFY3, RUNX1, RUNX3, SAMSN1, SASH1, SBDS, SCN10A, SCN4B, SELENOK, SEMA4G, SERPINF2, SFRP2, SH3GL1, SHH, SIN3A, SIPA1, SLC16A1, SLC16A13, SLC24A5, SLC25A41, SLC2A2, SLC39A5, SLC6A15, SLC8A1, SLIT2, SMAD3, SNAI2, SNCA, SOBP, SOCS5, SPIRE2, SPP2, SRC, SRSF6, SSH2, STK11, STRA8, STXBP6, SUMO1, SUN1, SWAP70, SYNJ2BP, SYNM, SYT4, TACR2, TAF5L, TAOK2, TARDBP, TBX1, TBX21, TCTA, TERF2IP, TESPA1, TEX14, TGFB1, TGFB3, TGFBR1, TGM5, THEMIS, THRA, TIFAB, TIMM8B, TIMP2, TLR1, TMEM126B, TMEM38B, TMEM67, TMSB4Y, TNC, TNFRSF1B, TNMD, TP53INP1, TRAPPC2L, TRH, TRIM25, TRIM54, TSKS, TSKU, TSPY1, TTC21A, U2AF1L4, UBASH3B, UBE2B, USP8, UTP23, VDR, VTCN1, WAC, WNT10B, XRCC1, YWHAE, ZFAND5, ZFHX3, ZFP36L1, ZNF658
Column: bt-30-1-98-supple2.xlsx-GO_BP-Unnamed_347

Genes (384): AACS, ABCC8, ACAD10, ACKR4, ACVRL1, AGO2, AIFM1, AK1, AKT2, ALG5, AMIGO1, ANGPT1, AP3B1, APC, APEX1, APOB, APOBEC3D, APOC1, APOD, APPL2, ARF4, ARF6, ARHGEF2, ASIC2, ASTL, ATF4, ATP1B3, ATRX, ATXN2, ATXN3, AXIN1, BARHL2, BCAT2, BCL11B, BCL2, BCL2L12, BIRC5, BLM, BMP15, BMP7, BMP8A, BRCA1, BRK1, BTBD3, BTG2, C1QBP, CA9, CACNG7, CAMTA1, CAPN3, CBFB, CCL24, CCL4, CCT3, CD40LG, CD81, CDC34, CDK5RAP2, CFLAR, CIITA, CLASP1, CLIP3, CNOT7, CORO1B, COTL1, CPAP, CPEB3, CPNE3, CUL3, CXCL17, DERL2, DNAJC10, DOCK10, DOCK6, DOK7, DRG1, DUS1L, DYNC2I1, ECSCR, ECT2, EFNA1, EFNA5, EGF, ELOVL2, ENG, EP300, EPHX1, EPOR, ERBB2, ERBIN, ETV4, EVC, FANCC, FBN1, FBXO9, FCHSD2, FETUB, FGB, FGF10, FGF12, FGFR4, FKBP1B, FLRT2, FMN1, FOXC2, FOXO3, FRMD7, FTO, FXYD1, FYB2, FZD1, GALNT2, GAP43, GATA6, GDAP1, GDI1, GHRL, GJA4, GLA, GLI1, GLI2, GNAQ, GNRH1, GOT2, GPRASP3, GRAMD1A, GRID2, GSDMD, GSTA1, GTPBP3, GUCY1A1, GZMB, H3C10, HADH, HADHA, HAMP, HAUS5, HIF1A, HIP1R, HIRA, HLA-DQB1, HLA-DRA, HLA-G, HNF1B, HNRNPD, HOXD8, HPRT1, HRC, HRG, HS1BP3, HSP90AB1, ID3, ID4, IFNA14, IFNA6, IL2RA, IMPACT, INIP, IST1, JAK2, KAT2B, KCNB2, KCNJ14, KCNJ2, KCNV1, KCTD21, KLC1, KLRK1, KRAS, KRTAP5-4, LATS1, LATS2, LBP, LCP2, LEPR, LHX6, LIF, LILRA5, LMAN2L, LMO7, LTA4H, MAFB, MAP2K4, MAP2K6, MAP3K9, MAPK15, MAPK7, MCM6, MECOM, MET, MFHAS1, MICB, MID1IP1, MMP12, MRPS18C, MSH5, MT-ND4, MYH10, MYH9, MYO10, MZB1, NCOA1, NCOA5, NCSTN, NDUFA12, NEURL1, NEXMIF, NFATC1, NFE2L2, NHERF1, NIN, NLGN2, NME2, NOC2L, NPC1, NPNT, NPY1R, NRG1, NSFL1C, NUP54, OGT, OPA1, OPRD1, OR10A6, OR2AK2, OR2L3, OR5H14, OR5T1, OR8D1, OSTN, P2RY1, PADI4, PASK, PDPK1, PELI3, PFKFB2, PHLDA2, PI4K2A, PIGP, PINK1, PLAAT2, PLCB1, PLEK, PLEKHG5, PLPP3, PLXNA4, PNP, PNPLA1, POU5F1, PPARD, PPP1R1A, PPP1R8, PPP2CB, PPP3CA, PRAMEF5, PRDM6, PRDX2, PRKD1, PRKDC, PRKN, PRMT2, PROX1, PSMA1, PSMA3, PSMB3, PTGIS, PTK2B, PTPN11, PTPRZ1, PYGO2, RAB11FIP2, RAC1, RANBP3, RAP1GDS1, RAPH1, RARG, RBM26, RELB, RET, RHOA, RHOBTB1, RHOQ, RNASEH2B, ROCK1, RPE65, RPL22, RPL23, RPS13, RPS27A, RPS6KA1, RPS9, RPTOR, RWDD1, SCARA5, SCIN, SCN5A, SEC14L2, SEMA3E, SEMA7A, SF3B3, SIRT2, SLC13A5, SLC22A17, SLC25A42, SLC25A5, SLC26A5, SLC30A5, SLC38A2, SLC39A11, SLC3A1, SLCO4C1, SLITRK5, SMAD4, SMC1B, SMYD3, SOCS2, SOD1, SOX18, SPART, SPINK6, SPOCK1, SPTBN4, SRRD, SRSF7, SS18L2, ST8SIA3, STAT1, STRADB, STX1A, SUMF1, SUSD2, SYK, SYNE1, SZT2, TAC1, TBC1D30, TBX3, TCAF1, TENM4, TEX11, TGFB2, TGFBR1, TGFBR2, TLR2, TLR4, TLR7, TMEM38B, TMEM59, TMEM88, TNC, TNFAIP1, TNR, TP53I3, TRIM26, TSPOAP1, TUBB8, TULP1, U2AF1L4, UBA52, UBE2E1, UBE2K, UCN, UGT1A1, USP15, USP47, VAMP3, VEGFA, VPS37B, VSTM2A, WASHC5, WDFY1, WDR19, WEE2, WNT5A, WT1, XPO5, YTHDF2, ZBTB1, ZBTB7A, ZC3H10, ZFAND2A, ZFP36L1, ZIC1, ZNF609
Column: bt-30-1-98-supple2.xlsx-GO_BP-Unnamed_348

Genes (369): AAK1, ACLY, ACOT13, ACSL1, ACTR3B, ADAM17, AK2, APEX1, APOB, APTX, ARHGAP19, ARHGAP40, ARHGEF2, ARL3, ARRB1, ARRB2, ASB18, ATP2B1, ATP6V1D, AVPR1A, BAG5, BAK1, BARD1, BBS7, BCL3, BEX3, BLOC1S1, BLOC1S3, BMP4, BPIFA1, BRAF, BRPF3, BTAF1, CACNA1D, CACNB3, CAMK2B, CAMK2N1, CASP3, CATSPER3, CAV1, CCL20, CCL25, CCL5, CCNB1, CCR2, CCT5, CD200, CD302, CD4, CDC25B, CDK10, CDKL3, CEACAM1, CFAP69, CFI, CFLAR, CNOT3, COMMD3, CPNE1, CRYL1, CYP4V2, DDAH1, DDIT4, DNAH7, DNAJB1, DNM3, DOCK9, DOK4, DPP10, DYSF, EDN1, EEF2K, EFNA3, EGF, EIF2S1, ELAPOR1, EMC10, ENSA, ENTPD6, EPHA7, EPHX2, EPS8, ERBB3, ETS1, ETV5, EVX1, EXOSC5, EZH2, FASLG, FBN2, FBXO8, FDX1, FGF1, FGF14, FGF23, FGFR1, FGG, FLRT1, FN1, FNTA, FOLR1, FUOM, FXYD3, FZD9, GALNT3, GAS6, GBP1, GJA5, GLI3, GNB1, GP1BA, GPR21, GPR35, GPR55, GPRC5C, GRK4, GRN, GSK3A, GSTM2, GZMM, H3C2, HADHB, HCLS1, HCN3, HECTD4, HES2, HLA-A, HLA-DQB2, HLA-DRB1, HLX, HNF1A, HNRNPU, HOXD9, HRAS, HRH1, HRH4, HSF1, HSP90AA1, HSPA1A, HSPA5, ICAM1, ICOS, ID4, IDH2, IFNA16, IFNA7, IFRD1, IFT122, IGFBP5, IHH, IL1A, IL1B, IL33, ITLN1, JAK3, KCNAB1, KCNH2, KCNJ15, KCNJ3, KCTD2, KIDINS220, KIFAP3, KLF3, KLF4, KMT5C, KPNA1, KRTAP5-10, LAMP1, LBP, LCN2, LEP, LGMN, LIFR, LILRA5, LPCAT2, LRIG2, LTF, MAGOHB, MAP2K7, MAP3K10, MAP3K13, MAP4K4, MAPK1, MAPK7, MAPK8, MATK, MCM7, MELTF, MEPCE, MESD, MEX3D, MFSD2A, MICAL1, MITF, MKLN1, MMP9, MNDA, MSTN, MSX1, MTMR14, MTOR, MYH10, MYH3, MYL10, MYLK, MYOC, NDEL1, NECTIN1, NEDD9, NEK5, NFASC, NFATC2, NIN, NKX2-1, NKX3-1, NLRP1, NME5, NMRK1, NOG, NOS1, NPPA, NR1H2, NRCAM, NSMF, NTNG1, OBSL1, OCA2, OPRK1, OR2L3, OR2M2, OR4X1, OR5H15, OR8D2, OSGEPL1, P2RY4, PAF1, PAFAH1B1, PAX2, PCYT1A, PDE4D, PDGFRA, PHLPP1, PID1, PIGN, PIK3CA, PIKFYVE, PLEK, PLEKHF1, PLEKHG1, PLXNA4, PML, PNP, PPARA, PPL, PPP1R9B, PPP2R2D, PPP3CB, PRAMEF9, PRCP, PRPF38A, PSMA2, PSMA4, PSMF1, PSRC1, PTGS1, PTPN6, PTPRC, PTPRM, PTPRS, RAB11B, RAB33A, RAC2, RAD9A, RAF1, RANBP6, RELL2, RELN, RET, RHOA, RHOB, RHOBTB1, RIPOR2, RNF149, RNF17, RNF40, RNF6, ROCK2, RPL23A, RPS10, RPS26, RPS27L, RPUSD4, RREB1, RTN4R, S100A12, SAG, SAMD4A, SARM1, SBNO2, SCD, SCN7A, SEMA3B, SEMA4A, SEMA5A, SENP2, SERPINA11, SERPINF1, SFSWAP, SGSM3, SH2B1, SIGLEC9, SKAP1, SLC10A4, SLC1A6, SLC25A42, SLC38A7, SLC3A2, SNAP25, SNCA, SNX16, SOCS1, SOCS5, SPR, SRC, SREK1, SRSF1, ST8SIA5, STAT1, STAT3, STX3, SUN1, SWAP70, SYT17, TACR2, TBC1D5, TCF7L2, TGFB3, TGFBR2, TLR3, TMBIM6, TMEM201, TMOD1, TP53, TPCN2, TPGS1, TRAK1, TRIB3, TRMT10A, TRPV4, TSG101, TTPA, TUBG2, TUT7, UBB, UBE2J1, UBE2K, UBE2N, UBR5, VAMP2, VPS36, VSIR, WFS1, WLS, WNT10B, WNT4, WWC1, XBP1, ZFP36L2, ZWILCH
Column: bt-30-1-98-supple2.xlsx-GO_BP-Unnamed_349

Genes (374): ABCA2, ABHD17A, ACSM5, ACTL6B, ADGRB1, ADIPOQ, ALOX12, AMELX, AMPD3, ANG, ANGPT2, ANO5, ANO6, ANXA2, ANXA4, APEX1, ARHGAP25, ARHGAP30, ARL13B, ASCL1, ASIC4, ATF6, ATG3, ATP2C1, ATP8A2, AURKA, AUTS2, AVL9, BAG6, BARHL2, BCL6, BCL9L, BGLAP, BIN1, BNIP3, C1QA, C5, C9orf72, CACNA1H, CACNB2, CALCOCO1, CAPZA3, CARMIL1, CASP9, CAV1, CBFA2T2, CCL2, CCL7, CCNB1, CD19, CD44, CD74, CELSR3, CEP192, CEP85, CERS2, CERS3, CHD7, CHMP2B, CHRNA9, CIC, CILK1, CLN8, CNOT4, CNTN2, COPG2, CRLF1, CXCL11, CXCR4, CYP26B1, CYP39A1, DDX39B, DLL4, DNAAF19, DNAJA1, DNAJB2, DPP10, EDN3, EFEMP1, EGF, EIF2AK2, ENAH, ENTPD3, EPHA10, ERBB2, ERCC2, ETV1, ETV6, EYA1, F2, FAM3B, FAS, FASTKD1, FBN1, FBXO6, FBXW11, FECH, FGF2, FGFR3, FHL1, FHL2, FLT4, FN1, FNTB, FOLR2, FOXB1, FOXF2, FPR2, FRZB, GATA1, GDI1, GEM, GNL3L, GNRHR, GPR37, GPR37L1, GPX1, GSK3B, GSTP1, H1-10, H4C1, HADH, HAUS5, HEG1, HIPK1, HK2, HLA-B, HLA-DRA, HLA-DRB3, HMGCR, HMGN1, HMOX1, HNF1B, HOXD10, HOXD13, HSPA1B, HSPB1, HSPG2, HUS1, ICAM1, IFNA17, IFNA8, IFNG, IFNL1, IFT70A, IGF1, IL1B, IL23A, IL3, IL4R, IQSEC3, IRF8, IRS2, JUP, KANK1, KAT2B, KCNJ1, KCNJ16, KCNJ4, KEAP1, KLHL12, KLRK1, KPNB1, KREMEN1, KRT18, KRTAP4-11, LAG3, LAMP3, LCK, LEP, LGALS9, LIMS1, LNPEP, LRP6, LRRTM1, LSM10, LY9, LYN, MACROH2A1, MAGI2, MAK, MAP3K11, MAPK3, MAPK9, MECP2, MET, MID1, MMP14, MMP28, MOG, MTFR1L, MTREX, MYADM, MYH10, MYO7A, MYOCD, MYOD1, MYOM2, NDUFA9, NEFM, NENF, NFATC3, NHERF1, NKX3-2, NLGN1, NLRP1, NME7, NOD2, NONO, NOS3, NPL, NPPA, NR1H4, NR4A2, NTRK3, NUDT1, NUP43, OBSL1, ODAM, ODF1, OPRL1, OR2M2, OR2T33, OR5K3, OR8B4, P2RY6, PAK1, PARD3, PARP16, PAX6, PAXBP1, PDE2A, PDE4D, PDGFA, PFN3, PIK3CB, PKN2, PKP4, PLA2G6, PLAC8, PLN, POLE4, POU4F1, PPARD, PPP1R12A, PPP1R16B, PPP1R2, PPP3CA, PPP3R1, PRAMEF10, PRCC, PRG2, PRKAG3, PRKAR2B, PRKCZ, PRNP, PRPF38B, PSEN1, PSMA3, PSMA5, PSMB4, PTGS2, PTK2B, PTN, PTPN11, PTPRS, PVR, RAB3A, RAB8B, RAC1, RAC3, RAD17, RAE1, RAP1A, RBM17, RDX, REC8, REG1A, RGCC, RO60, ROBO1, ROCK2, RPL24, RPS14, RPS6KA3, RPS7, RRP8, RSPO2, RTCB, RUNX3, S100A2, SAA1, SAFB, SBF1, SCARA5, SCCPDH, SCN8A, SET, SFRP1, SFTPA2, SGCA, SHANK3, SIAH3, SIPA1L1, SIRT2, SLC36A3, SLC4A1, SLC4A7, SLC8A1, SLC9A1, SLC9C2, SMAD3, SMAD4, SMAD5, SMUG1, SNX17, SORBS2, SOX4, SPSB4, SPTA1, SRGAP2, STAM, STAT3, STAT5B, STPG1, STX4, SUPT20H, TBC1D7, TCF7, TDRD1, TEK, TFB2M, TGFB1, TGFBR1, TH, TIPE3, TLR4, TLR8, TMSB4X, TNFRSF13B, TNFSF11, TNRC6B, TNXB, TPGS2, TRA2B, TRIO, TRPV4, TRUB1, TSPY3, TUBG2, TUBGCP4, UBB, UBC, UBXN1, UCN, USP14, UTP4, VANGL2, VEGFD, VMP1, VPS51, WDR1, WDR74, WDTC1, WNK3, WNT1, XCL1, XK, XKR7, XKR9, YARS2, ZC3H12A, ZFP36, ZNF804A
Column: bt-30-1-98-supple2.xlsx-GO_BP-Unnamed_350

Genes (376): ABL1, ACE2, ADAM17, ADGRV1, ADIPOQ, AGO1, AKIRIN1, ALOX15B, AMACR, AP3M1, APC, APOC2, APP, APPL1, ARF6, ARHGAP31, ARHGEF12, ARHGEF2, ARNT, ARRB1, ASAH2, ASB16, ASCL2, ATMIN, ATP6V1D, AUTS2, AVP, BABAM2, BBS2, BCCIP, BCL2, BICD1, BIN3, BIRC2, BRCA2, BRINP3, BST2, C3, CACNA1H, CACNB3, CASP3, CASQ1, CAV3, CCL8, CCNA2, CD180, CD28, CD2AP, CD81, CDADC1, CDC42, CDC50A, CDKL3, CEACAM6, CFAP44, CFC1, CHMP2A, CHP2, CHRD, CHRDL1, CHRNA9, CNOT11, COLQ, CROT, CRTC1, CX3CL1, CYFIP1, DAOA, DEPTOR, DIPK2A, DLL1, DNAJC6, DOCK7, EGFR, EIF2AK1, EIF2S3, ELP1, EMD, ENPP4, EP300, EPRS1, ERBB3, EREG, EXT1, EZH1, F2R, FA2H, FBXO5, FCGR2B, FER, FFAR1, FGF7, FGFR2, FKBP1A, FKBP1B, FNIP1, FOLR3, FOXE1, FOXO3, FOXO4, FXYD2, FXYD7, GATA2, GDNF, GLB1, GMPPB, GORAB, GOT1, GPAM, GPR161, GPR37, GPR4, GPR65, GPR68, GPX2, GRB2, GRHL3, GSN, GSTO1, GSTZ1, GTPBP1, HAGH, HAL, HAMP, HAT1, HBB, HES5, HFE, HIGD1A, HIPK2, HLA-C, HLA-DRB1, HLA-DRB4, HMGA2, HMGB1, HMX2, HOXD12, HSD17B12, HSPA1A, HSPA6, HSPB1, HTR1B, HTRA2, HYAL1, IFIT3, IFNA10, IFNA21, IFNE, IGF2R, IKBKB, IL13, IL19, IL1RAP, IL36G, IL4, IMMP1L, INCA1, ING2, IRGM, ITSN2, KCNJ2, KCNJ5, KCNK1, KDM6A, KIF3B, KLF4, KPNA2, KRT19, LAMP1, LCP2, LDLR, LGALS9, LGR4, LGR6, LIN28A, LIPA, LMNB1, LMOD2, LRP1, LRRTM3, MACROH2A1, MAK, MAP1A, MAP2K5, MAP3K4, MAPK1, MAPT, MAU2, MBTPS1, MBTPS2, MCHR1, MCTP1, MECOM, MED1, MEX3C, MLLT6, MMP3, MRAP, MRPL2, MTNR1B, MUC1, MYOC, MYOG, NAV3, NDNF, NDST1, NDUFAB1, NECTIN2, NEFH, NEURL1, NEXMIF, NFATC4, NLGN1, NOX1, NPAS2, NPHP3, NPM1, NR0B2, NR2E1, NR2F2, NR4A1, NRAS, NUP160, OBSL1, ODF2, OPRM1, OR2M7, OR2T33, OR5D13, OR5K4, OR9G4, OSBP, OSTN, OXSM, PAK2, PARP14, PARP6, PDE6A, PDGFB, PDGFRB, PDP2, PEAR1, PEF1, PENK, PEX1, PHC1, PIK3CG, PIKFYVE, PIWIL4, PKIA, PKP4, PLAC8, PMAIP1, POU4F1, POU4F2, PPP1R10, PPP1R3A, PPP3CA, PRDM14, PRKACA, PRKCA, PRKN, PRLHR, PRM1, PRNP, PSMA1, PSMA4, PSMA6, PSMB5, PSMF1, PTGER4, PTK6, PTN, PTPRA, PYGO2, RAC1, RAD21, RALA, RANGAP1, RAPGEF1, RBM15, RBM28, RET, RLIM, ROBO2, RORA, RPL13A, RPL26, RPS15, RPS6KB1, RREB1, RTF2, RUNX1, S100P, SCARB1, SCMH1, SCN3B, SCN9A, SCNN1A, SERPINB3, SERPING1, SFMBT1, SFRP1, SFRP2, SGCD, SH2D4A, SH2D6, SHANK1, SIGLEC16, SIN3A, SIRT2, SLC44A5, SLC4A2, SLC8A2, SLC8A3, SLIT1, SLITRK3, SMAD1, SMAD6, SMO, SNW1, SOD1, SPACA1, SPECC1L, SPIDR, SPTBN1, SRPX, SS18L1, STAT3, STAT5B, STOM, STX5, SYDE1, TAB2, TBC1D22A, TCF7L2, TENT4B, TFEB, TFF1, TGFB2, TGFBR2, TLR9, TMED9, TMSB10, TNF, TNFSF15, TPCN2, TPSAB1, TRIM72, TSPY4, TTN, TUBB2B, TYRO3, UBE2A, UBE2B, UBE2D1, UCKL1, UCMA, UPF1, USP8, VAMP8, VAV1, VLDLR, VPS16, VPS35, VPS4A, WDR19, WDR45B, WNT2, WNT3A, YY1, ZCRB1, ZEB1, ZFHX3, ZFP36L2, ZNF740
Column: bt-30-1-98-supple2.xlsx-GO_BP-Unnamed_351

Genes (375): A4GNT, ABCB7, ABCD1, ACAP2, ACP3, ACTN2, ACVR1, ACVR2B, ADGRF1, AGO4, AIDA, AK4, AKAP6, AKAP8L, AKT1, ALCAM, ALG6, AMN1, ANGPT2, ANKZF1, ANPEP, ANXA3, ANXA5, APOC3, ARHGEF18, ARRB2, AURKB, B9D1, BACE1, BBIP1, BBS4, BCAR1, BCDIN3D, BIRC2, BLOC1S4, BRINP3, BTBD18, BTG2, BTK, C5AR2, CACNA1G, CALR, CARD8, CASP8, CASQ2, CASR, CASS4, CAST, CBFB, CBX4, CCAR1, CCL11, CCL19, CCNB3, CCND1, CCNF, CD80, CEACAM1, CHMP2A, CHRNA9, CHTOP, CLASP2, CLCA4, CLIP3, CLOCK, CNTNAP2, COG1, CYP2S1, CYP4F11, DDX41, DEFB132, DIXDC1, DKK1, DLG5, DOK5, DPY19L2, DUSP21, DUSP22, EDF1, EFTUD2, EGLN1, EGR1, ELOVL4, EMD, ENPP2, ENTPD5, EPHB2, EPO, ERBB4, ESPL1, EVX1, F2R, F2RL1, FAM53B, FBXL22, FBXO4, FBXW11, FGB, FGD6, FGF8, FGFR4, FIGNL1, FIS1, FLCN, FMN2, FOXA1, FOXC1, FOXF1, FOXO4, FUOM, FXYD6, FYCO1, FYN, FZD3, FZD5, GATA3, GDF2, GDF3, GFI1, GML, GPAM, GPD1, GPER1, GPR32, GPX1, GPX3, H4C4, HAMP, HARS1, HAUS2, HLA-DPA1, HLA-DRB3, HLA-DRB5, HMGCR, HOMER1, HOXD13, HPGD, HSD11B2, HSP90AA1, HSPA1B, HSPA8, HTR2A, HTR5A, HYAL4, ICAM1, ID1, ID3, IDH2, IFNA13, IFNB1, IFNG, IFRD1, IGBP1, IGF1, IL13RA2, IL17REL, IL1B, IL2, IL23A, IL5, ILRUN, INHBA, INKA1, INPP5F, INPP5J, KCNJ3, KCNJ6, KCNK2, KIF16B, KPNA1, KPNA3, KRT20, KRT31, LAMTOR2, LCK, LGALS3, LIF, LRCH1, LRP2, LRRC8A, LSM3, LYN, MAGI2, MAP1B, MAP3K13, MAP4, MAPK11, MAPK3, MDFIC, MEN1, MIA3, MMP14, MMP2, MMP9, MMRN2, MPHOSPH8, MRPL4, MRPS35, MTF2, MTOR, MUC2, MUC21, MUTYH, MYH10, MYH14, MYO1D, MYT1L, NCAM1, NCAPH, NCK1, NEFL, NFKB1, NFKBIZ, NIBAN2, NLGN1, NLRC4, NOS1, NPM1, NPPA, NRK, NUMA1, OLR1, OPA1, OR10A4, OR2G6, OR2M7, OR51E2, OR5D16, OR6C65, OSM, OVOL1, OXT, P2RY8, PACSIN3, PADI6, PAF1, PAK3, PATL2, PDE3A, PDGFB, PEX13, PICK1, PIGX, PIK3R5, PIN1, PIP5K1C, PKD2L2, PKIB, PLA2G15, PLCB1, PLEKHA1, PLPP3, PLXNA4, PMM1, PPARG, PPEF2, PPHLN1, PPP1R3C, PPP5C, PRDX2, PRKAA1, PRKAG2, PRKCB, PRKCD, PRKCE, PRM2, PRODH, PROX2, PRPF18, PSAP, PSMA2, PSMA5, PSMA7, PSMB6, PSME4, PTK7, PTPN1, PTPRC, PTPRE, RAC2, RAD23A, RALB, RAP1A, RARA, RASA3, RASGRP3, RBM23, RBX1, RCC2, REG1A, RGCC, RGN, RGS2, RGS8, RHCG, RHOJ, RNF207, RNFT1, RORC, RPL27, RPS16, RPS6KB2, RREB1, RRN3, RWDD3, RXRA, SATB2, SCN10A, SCNN1B, SDK1, SELE, SERPINA7, SFRP1, SHANK2, SIGLEC16, SLC39A12, SLC4A5, SLC6A1, SLC8A1, SLC9A1, SLC9A9, SLIT3, SLX9, SMAD3, SMAD7, SMTN, SNAI1, SNX4, SOCS6, SOD2, SPHK2, SPINK9, SPTBN4, SRC, SRGAP1, SRGAP2, SRGAP3, STAR, STAT6, STXBP1, SUV39H2, SYK, TAF1, TBC1D3B, TGFA, TGFB1, TGFB3, TGFBR3, THOC1, TIGD5, TIMELESS, TKTL1, TLR5, TNF, TNFRSF12A, TP53, TPO, TRIM63, TRIM67, TSG101, TSPAN6, TSPY8, TUBB2B, TULP3, TWIST1, TWNK, UBE2B, UBE2D2, UBL4A, UPF3B, USH2A, UTY, VAV2, WNT5A, ZC3H14
Column: bt-30-1-98-supple2.xlsx-GO_BP-Unnamed_352

Genes (377): ABCC8, ABCE1, ABLIM3, ACE2, ACER2, ACOX2, ACTA1, ADNP, AGAP9, AHSG, AMIGO2, APAF1, APOBEC3B, APOD, APOE, APP, ARC, ARNT, ASIC1, ASPH, ATG5, ATL1, ATM, ATP2B4, ATP6V1B1, BAAT, BCL9, BLM, BMERB1, BMP4, BMPR2, BST1, C1QA, CACNA2D3, CACTIN, CAMK1D, CAND1, CARHSP1, CASP1, CAT, CBLC, CCL13, CCL21, CCND3, CCPG1, CD40, CD47, CDH1, CDK1, CECR2, CEP131, CGNL1, CHD7, CHP2, CHRD, CLCF1, CLN8, CLRN1, CNOT12, COPS2, CPAMD8, CPEB3, CPEB4, CRB1, CRCP, CTDNEP1, CUTC, CXCL10, CXCL11, DCPS, DIABLO, DKK1, DLL1, DMTN, DNAJB2, DOCK7, DRC1, DSE, DUSP21, DYSF, DZIP1, EGF, ELOVL4, EMP2, EPM2A, EPN1, EPO, ERBB3, ERCC6, EREG, ERH, EYA1, F2, F2RL1, F2RL2, FCGR2B, FCHSD2, FER1L5, FFAR2, FGF1, FGF9, FKBP1B, FMR1, FOS, FOXM1, FOXP1, FRZB, FXYD4, FZD1, GAPDH, GATA6, GBA1, GBA2, GFAP, GFRAL, GNAI1, GPER1, GPHRB, GPLD1, GPRC6A, GPX4, GRAMD4, GREM1, GRHL2, H4C6, HACE1, HDC, HERPUD1, HIPK2, HLA-DPB1, HLA-DRB4, HLA-E, HMOX1, HNRNPA1L2, HPN, HSF1, HSP90AA1, HSP90AB1, HTR2B, HTR6, ID2, ID3, IFI6, IFNA14, IFNG, IGF1, IL1RN, IL2RB, IL6, IMPACT, INHBB, INO80E, INPP5F, ISYNA1, JPH4, KCNAB1, KCNE2, KCNJ4, KCNJ8, KCNK3, KDM6A, KEAP1, KHSRP, KIFC3, KLF4, KLHL10, KLHL9, KPNA4, KPNB1, KRT32, L3MBTL1, LAMA5, LATS1, LCP1, LDLRAP1, LEPROT, LGALS3, LGALS3BP, LMCD1, LOXL1, LPL, LRRC7, LRRTM1, LTA, LTO1, LYZ, MAMSTR, MAP2, MAP3K13, MAPK11, MAPT, MARK4, MBTD1, MED1, METTL3, MFF, MGARP, MGMT, MLKL, MMP12, MMP9, MMRN1, MNAT1, MNDA, MOCOS, MRPS7, MTMR1, MTPAP, MUC3A, MYC, MYO18A, MYO1B, MYO1C, NAGLU, NAGPA, NCKAP1L, NCSTN, NDN, NEUROG3, NF1, NFYA, NKX3-2, NMRK1, NOTCH1, NPY2R, NRP1, NSG1, NTRK3, OPRM1, OR10AC1, OR2G6, OR52A1, OR5W2, OR6C68, ORM1, OTOGL, OTUD7B, OXTR, PAFAH1B1, PAWR, PDE3B, PDGFRA, PDYN, PEBP1, PEX11G, PEX14, PF4, PHF19, PHLDA2, PIAS1, PICK1, PINK1, PKD1, PLXND1, PMM2, POU2F2, PPARA, PPP1R3D, PPP1R9A, PPP2CB, PRAMEF5, PRCP, PRKAA2, PRKAR1A, PRKCA, PRKCD, PRKCQ, PRNP, PROK2, PRR5L, PRTG, PRXL2C, PSEN1, PSMA3, PSMA6, PSMB1, PSMB7, PTCD2, PTK2, PTPN9, PTPRN, RAB14, RAB38, RAB3B, RAB3D, RAB3GAP2, RAD23B, RAD51, RAP1B, RAP1GAP, RARB, RGCC, RIPOR1, RIT2, RNASE10, ROCK2, RPL30, RPS17, RPS9, RRAS, RYK, SAXO6, SCNN1G, SDC4, SELP, SEMA6D, SETD2, SFTPD, SH3BP5, SH3PXD2B, SIRT7, SKAP1, SLC25A20, SLC34A1, SLC4A5, SLC6A20, SLC6A6, SLC6A8, SLC8A3, SLIT2, SLITRK5, SMAD4, SMAD9, SMG9, SMN1, SMR3A, SOCS1, SOD1, SOD3, SPINK8, SRGAP2, SRI, ST6GALNAC6, ST8SIA5, STXBP2, SUMO1, SYT11, SYT8, TAL1, TAX1BP3, TBC1D3C, TEKT2, TFAP2B, TFRC, TGFB1, TGFBR3, TGM2, THAP1, THBS1, TNFSF14, TNFSF4, TNR, TRAF7, TRIM11, TRIM32, TRIM44, TRPV2, TRPV4, TRPV5, TSPAN13, TSPAN6, TSSK4, TTR, TUBB2B, TYRO3, UBE2D1, UBE2D3, UNC13D, USP22, USP34, VEGFA, VEGFD, VPS28, WAS, WNT10B, XRCC3, ZMYND10
Column: bt-30-1-98-supple2.xlsx-GO_BP-Unnamed_353

Genes (374): ABCF1, ABL1, ACACA, ACKR3, ACKR4, ACOX3, ACTL6A, ACTN4, ACTR10, ADAM19, ADGRL4, ADIPOQ, ADTRP, AGO2, AHI1, AKR1B10, AKT1, AKT2, ALG6, AMIGO2, ANGPT1, ANK2, ANKRD2, ANKRD6, APAF1, APOBEC3C, APOE, ARHGAP35, ARHGAP9, ARL2, ASAH2, ATIC, ATXN3, AVP, BAX, BBS2, BCAS3, BCOR, BDKRB1, BDNF, BEND6, BEST2, BLM, BMP7, BTD, CACNG5, CARD18, CARD8, CARMIL1, CASP8AP2, CASR, CAV2, CCDC39, CCL14, CCL3L3, CCN3, CCR2, CD2AP, CD36, CD93, CDK13, CDK5R1, CEP295, CHORDC1, COL14A1, CPAP, CPNE6, CRB2, CRBN, CRTC1, CYP26B1, DBNL, DCXR, DDHD2, DHX33, DICER1, DKK4, DLL1, DNM3, DYNAP, EGFR, EIF2S1, EIF3K, EMP2, ENTPD4, EPHA1, EPO, EPRS1, ERBB4, EZH1, F12, F2R, F3, FABP4, FBXO44, FCER1G, FERMT1, FGF10, FGF2, FHOD3, FNTA, FOSB, FOXC1, FOXJ1, FOXP3, FRAS1, FTO, FUZ, FZD9, GDI1, GFI1, GHRL, GPER1, GPR33, GPX1, GPX5, GRIN1, H4C12, HCLS1, HEXB, HGD, HIF1A, HLA-DQA1, HLA-DRB5, HLA-F, HOXA1, HSD17B7, HSP90AB1, HSPA1A, HSPA5, HSPBP1, HTR2A, HTR2C, HYAL3, IBTK, ID4, IDH1, IFNA16, IFNW1, IFT20, IGF1, IGFBP3, IKZF3, IL2, IL23A, IL2RG, IL6R, ILF3, ING5, INPP5B, INPP5F, INS, ITGB3BP, KCNJ5, KCNJ9, KCNMA1, KCNQ5, KCTD13, KIT, KLHL17, KPNA2, KPNA5, KRT33A, LEP, LHX2, LIMK1, LOXL2, LPAR3, LPL, LRCH1, LRP1, LRRTM1, LTB, MACROH2A1, MAFG, MAGEF1, MAJIN, MAP1A, MAP2K1, MAP4, MAPK1, MAPK10, MAPT, MEF2A, MEIOC, MNT, MOS, MRPL23, MSX1, MT3, MUC4, MYBPC1, MYO6, MYOT, NANS, NCOA1, NEDD9, NEUROD1, NF2, NFE2, NFYB, NGEF, NLGN2, NLRC3, NLRP1, NOG, NPY5R, NR1H2, NT5M, NTN4, NUDT11, NUPR1, OR10AC1, OR11H12, OR2A25, OR6C6, OR8H2, ORM2, OXTR, P2RX1, PAEP, PAK1, PCIF1, PDE4B, PDGFRB, PEX11A, PF4V1, PFN2, PHF19, PID1, PIK3R5, PKD2, PLA2G2F, PLCE1, PLEKHO1, POMC, POMT2, PPARD, PPFIA1, PPM1F, PPP1R14D, PPP3CA, PRAMEF9, PRDM16, PRKAB1, PRKACA, PRKAR1B, PRKCE, PRKD3, PRKN, PRMT1, PRMT2, PRMT8, PRR14, PSMA4, PSMA7, PSMD6, PTPN22, PTPN9, PTPRM, PTPRO, PXN, RAB12, RAB33B, RAB5A, RAB7A, RAD51, RAF1, RALB, RARG, RASA3, RBFOX3, RERE, RFTN1, RFWD3, RFX6, RNF128, RNF6, ROR2, RPL27A, RPRD1A, RPS14, RPS19, RPS27A, RRP1, RUNX3, RYBP, RYR2, SAMD5, SASH1, SATB1, SCARA3, SCN3B, SCPEP1, SDC1, SEMA3F, SEMA7A, SERPINE2, SERPINE3, SFN, SH3TC2, SIPA1L2, SLC6A7, SLC8A1, SLC9A1, SLC9C1, SLCO4C1, SLIT2, SMAD3, SMARCA2, SMN2, SMURF1, SNAP91, SOCS5, SOS1, SP1, SPECC1L, SPIRE1, SPOCK2, SREBF1, STING1, STK11, SULF1, SYK, SYT7, TAOK1, TCF3, TFAP4, TFR2, TGFB1, TGFB2, TH, THY1, TIMM22, TMEM108, TMEM259, TNF, TNFAIP3, TNFRSF4, TNFSF13, TOMM22, TRIB3, TRIM27, TRIM32, TRIM8, TRIP11, TRPV2, TRPV6, TSPO, TTPA, TUT1, UBB, UBE2D3, UBE2L3, UBQLN4, UBR1, UGT1A1, UMODL1, VAMP1, VEGFA, VPS33A, VPS41, VRK1, WNK1, WNT1, XCL1, YBX2, ZC3H12A, ZEB2, ZHX3, ZIC2, ZNF207, ZNF451, ZNF804A
Column: bt-30-1-98-supple2.xlsx-GO_BP-Unnamed_354

Paper: PMC8724844 (part 92 of 138)
